Paper: PMC8508639
Gene lists read by software from the paper's tables and supplementary files (Rummagene). Names were converted to human gene symbols, whatever the organism studied; row order is not kept.

Column: ijms-22-10251.nxml--Unnamed_0
Genes (7): CALCOCO2, AMBRA1, BNIP3, TBK1, BECN1, USP30, ULK1
